Paper: PMC9667116
Source: Rummagene, which extracts columns of genes from supplementary tables. Genes are given as human symbols even where the study used another organism, and not in the table's order.

Column: Table_1.doc-0-Target_genes
Caption: the fluorescent dye. All the primer pairs used in this experiment are shown in **Table S1**  Click here for additional data file
Genes (19): ACAT1, ACAT2, AGPAT1, AGPAT2, ATP6V0D1, ATP6V1C1, BCL2A1, CLCN7, CTSB, CTSD, DGAT1, FASN, GPAT4, LAMP1, LAMP2, LIPE, PLIN3, PNPLA2, SCD
